Gene lists read by software from the paper's tables and supplementary files (Rummagene). Names were converted to human gene symbols, whatever the organism studied; row order is not kept.

Genes (76): RIMKLA RIMKLB RPL10A RPL10L RPL11 RPL12 RPL14 RPL15 RPL18 RPL18A RPL19 RPL21 RPL22 RPL22L1 RPL23 RPL24 RPL26 RPL26L1 RPL27 RPL28 RPL29 RPL3 RPL30 RPL31 RPL32 RPL34 RPL35 RPL35A RPL36 RPL36AL RPL37 RPL37A RPL38 RPL39 RPL39L RPL3L RPL4 RPL41 RPL6 RPL7 RPL7L1 RPL8 RPL9 RPLP0 RPLP1 RPLP2 RPS10 RPS11 RPS14 RPS15 RPS15A RPS16 RPS18 RPS19 RPS19BP1 RPS20 RPS21 RPS23 RPS24 RPS25 RPS26 RPS27 RPS27A RPS27L RPS28 RPS29 RPS3 RPS4X RPS4Y1 RPS4Y2 RPS5 RPS6 RPS7 RPS9 RSL1D1 RSL24D1
Column: NIHMS1532281-supplement-12.xlsx-Ribosome-related_genes-Unnamed_1
Caption: of metabolomics data (Supplementary Table 1–6), patient cohorts (Supplementary Table 7) and microarray data (**Supplementary Table 9**)

Genes (712): AAAS AAK1 ABCA5 ABHD4 ABLIM2 ACADSB ACTL6A ACTR8 ACY1 AKAP11 ALDH18A1 ALG3 ALKBH2 ANK2 ANK3 ANKRD2 ANKRD29 ANKRD30B ANKRD34C ANP32B ANXA11 AP2A2 APBA3 APEH APEX1 APH1A ARF3 ARF4 ARHGAP26 ARL6IP6 ARMCX6 ASF1B ATF7IP2 ATP2B1 ATP4A ATP6V1A ATP6V1B2 ATP6V1C1 ATP6V1H ATRIP AURKA AURKB BAIAP3 BAZ1A BIRC5 BLTP3B BMPR2 BTBD10 BUB1 BUB1B BUD13 BYSL C14orf93 C17orf107 C1QL3 C1orf115 C1orf216 C2orf68 C2orf69 C4orf50 CA7 CAB39 CACNA1F CACNB4 CALHM1 CALM1 CAMK1D CAMK2A CAMK2G CAMK2N1 CAMKK1 CAMKK2 CAMTA2 CAP2 CBLB CBX2 CBX7 CCBE1 CCDC12 CCDC51 CCDC71 CCDC92 CCNA2 CCNB2 CCT3 CD320 CDC20 CDC25A CDC25C CDC42SE2 CDC45 CDCA2 CDCA4 CDCA7 CDCA8 CDK1 CDK17 CDK2 CDKAL1 CDS1 CDT1 CDYL CDYL2 CENPA CENPH CENPM CEP55 CERT1 CHEK1 CHEK2 CHIC1 CHN1 CHRNA6 CKS1B CKS2 CLCN4 CLDN16 CLIP1 CLIP4 CLP1 CLTC CMAS CNGB1 CNOT10 CNST CPEB2 CPEB3 CPEB4 CPNE9 CPSF3 CREB3L3 CREB3L4 CRHR2 CSRNP2 CYB561D2 CYLD CYP4Z1 CYRIA CYS1 DALRD3 DAXX DBR1 DCAF12 DCAF13 DCLRE1B DCPS DDOST DEFB124 DGKE DGKZ DHODH DKC1 DKK3 DLG2 DLGAP2 DLGAP5 DMXL2 DNAJA4 DNAJC27 DNM1L DOCK9 DPH2 DRD5 DTL DTYMK DUSP3 DVL2 E2F2 E2F5 EDARADD EEF1A1 EEF1D EEF1G EFR3A EIF3F EIF3G EIF3H EIF4A1 EIF4A3 EIF4E1B EIF4EBP1 EME1 ENTR1 EPB41L1 EPHB6 EPS15 ESCO2 ESPL1 ESRRG EXO1 EXOG EXOSC7 EZH2 FADD FAIM2 FAM110A FAM13B FAM149A FAM81A FANCC FANCD2 FANCE FANCG FBL FBXL12 FBXO40 FBXO5 FBXW7 FGD4 FGFR1OP2 FIRRM FKBP7 FMN1 FOXM1 FPGS FYRD1 GABARAPL1 GABRA4 GABRA6 GALNT11 GAR1 GART GCC2 GEMIN4 GFOD1 GINS1 GINS2 GINS4 GJC1 GLP2R GLS GLS2 GLT8D1 GMPPB GNAI2 GNAI3 GNAQ GNB5 GNL3 GNPTAB GOLGA6L1 GOLGA6L6 GOT1 GPR52 GPR6 GPR78 GPRASP1 GTF2E1 GTF3C2 GTSE1 GUCA1C H1-10 H1-7 H2AX H3-3A HAS2 HASPIN HAUS8 HDGF HEMK1 HERC3 HIPK4 HIVEP2 HJURP HLF HMG20B HMGB2 HMMR HNF4A HNRNPA1 HNRNPAB HNRNPC HNRNPF HNRNPL HOMEZ HOOK1 HPCAL1 HPRT1 HROB HSD17B10 HTR2C HTR3B HTRA2 HYAL2 HYCC2 ID3 IDH3A IDS IFRD2 IL12RB2 ILF2 IMPDH2 INAVA ING1 INPP4A INTS5 INTS9 IPCEF1 IPO4 IQCJ IQSEC2 ISG20L2 ISY1 ITPKA ITPR1 ITSN2 JAGN1 KALRN KCNAB2 KCNC4 KCNH3 KCNJ1 KCNMA1 KDM1A KIAA0232 KIAA0319 KIAA0513 KIAA1143 KIAA1671 KIF11 KIF12 KIF15 KIF17 KIF18B KIF20A KIF2C KIF3A KIF4A KIFC1 KLHL2 KLK5 KRT31 KRT33B LAPTM4B LBR LCN15 LDB2 LGALS8 LGI1 LHFPL5 LIMD1 LMNB1 LMO3 LOXHD1 LPA LRP11 LRRC59 LSM2 LUZP1 LYAR MAF1 MANF MAP1A MAP2K1 MAP2K4 MAPK7 MAPK9 MAPRE1 MAPRE3 MAS1 MAST3 MAST4 MBNL2 MCHR2 MCM10 MCM2 MCM3 MCM5 MCM6 MCM7 MCTP1 MDFI MED30 MEF2A MEF2C MELK MEX3A MEX3D MICAL2 MIIP MINK1 MKI67 MKS1 MLH1 MPP1 MPP7 MPZL1 MRAS MRPL3 MRTFB MTMR14 MTUS1 MTUS2 MYBL2 MYC MYCBP2 NAA38 NAP1L5 NAPB NAPEPLD NAPG NCAPD2 NCAPG NCAPH NCDN NCEH1 NCOA7 NDC80 NDEL1 NECAB1 NECAP1 NGDN NGLY1 NIPSNAP3B NKIRAS2 NLK NME4 NME6 NOB1 NOL11 NONO NOP14 NOP56 NPBWR1 NPRL2 NPTN NR2C2AP NRAP NRM NSF NT5DC2 NUDT1 NUDT5 NUF2 NUSAP1 NXT1 ODC1 OGG1 OIP5 OPRM1 OR14I1 OR6A2 OSBPL1A OXSM OXSR1 PABPC1 PABPC3 PAFAH1B1 PAK1 PAK6 PALM2AKAP2 PANX2 PARS2 PBK PCBP4 PCGF2 PCLAF PCNA PFKFB4 PFKM PGBD5 PHC2 PI4KA PIMREG PINX1 PIP5K1B PITPNA PKMYT1 PLCH1 PLK1 PLK2 PNPLA5 POC1A POGLUT2 POLD1 POLD2 POLE2 POLR1E POLR1H POLR2H POLR3D POU6F2 PPARGC1A PPIP5K1 PPL PPM1H PPM1K PPP1R14B PPP3CA PPP3R1 PPP4C PPP4R4 PREPL PRIM2 PRKACB PRKAR1A PRKAR1B PRKCB PRMT5 PRMT8 PRNP PROKR2 PRR14 PRRT1 PSKH1 PTBP1 PTER PTK2B PTK7 PTPN4 PTPRN2 PTTG1 PUF60 PUS3 PYCR1 QRICH1 RAB11FIP2 RAB6A RABEP1 RABGAP1L RAD51 RAD54L RAF1 RALB RALY RAPGEF2 RAPGEF3 RAPGEF5 RASGRF2 RASSF1 RBM12 RBM15B RBM4 RBMX RCC1 RCC2 RECQL4 REEP4 REEP5 RELA RFC4 RFT1 RGPD3 RGPD4 RGPD6 RHOA RIPOR2 RNASEH2A RNF11 RNF122 RNF6 RPIA RPL11 RPL13 RPL14 RPL18 RPL19 RPL22 RPL23 RPL23A RPL29 RPL30 RPL32 RPL8 RPLP0 RPN1 RPS2 RPS27 RPS3 RPSA RPSA2 RRM2 RRP9 RTL8A RTN4RL1 RUVBL1 RXFP1 SAAL1 SACK1D SAMD1 SCAMP1 SCN2A SCN8A SEC13 SEC61A1 SEMA4A SERINC1 SERPINA10 SERPINI1 SETDB1 SF3A2 SF3B4 SFT2D3 SGIP1 SGTB SHISA5 SHMT2 SINHCAF SIRPA SLC13A2 SLC1A2 SLC22A10 SLC22A15 SLC22A9 SLC25A12 SLC25A38 SLC26A4 SLC35B1 SLC39A1 SLC3A1 SLC4A10 SLC4A1AP SLC4A8 SLC5A8 SLC6A12 SLC9A6 SMARCA2 SMARCC1 SMARCE1 SMC4 SMPX SNCA SNRPA SNRPB SORBS2 SOX12 SOX4 SPINT2 SPRYD3 SSR2 SSRP1 SSTR4 STAR STAT4 STIM1 STT3A STX10 STXBP5 SUV39H2 SYCE2 SYNJ1 SYT10 TACC1 TADA3 TBC1D9 TBR1 TCF12 TCF3 TCF7L1 TEX10 TFG TGFB1I1 THEMIS THOC6 THRB THUMPD3 TLN2 TMEM115 TMEM150C TMEM43 TMEM45A TNIP2 TOLLIP TOP2A TP53 TPH2 TPRG1L TPX2 TRAIP TRHDE TRIM23 TRIM27 TRIM28 TRMT5 TROAP TRPM2 TSPYL1 TTK TUBB UBE2C UBE2E1 UBE2I UBR3 UCK2 UGDH UMPS USP21 USP39 VPS25 VPS36 WDR46 WDR47 WDR6 WDR7 XRCC5 YBX1 YIF1A YWHAG YWHAH ZBTB5 ZC3H10 ZDHHC17 ZDHHC3 ZNF274 ZNF3 ZNF385A ZNF501 ZNF502 ZNF581 ZNF599 ZNF831 ZNF90
Column: NIHMS1532281-supplement-14.xlsx-Fig_7a-Figure_8
Caption: 7, Supplementary Figs. 1, 2, 3, 4, 5, 6, 7 have been provided in **Supplementary Table 11**

Genes (799): A4GALT AASDHPPT ABCD2 ABCD3 ACADM ACAT1 ACBD5 ACOX1 ACP2 ACTB ACYP2 ADAMTS14 ADAMTS2 ADAMTS4 ADAMTS7 ADCK5 ADCY3 ADCY9 ADD3 ADK ADRM1 AGAP3 AGL AGPAT5 AHCYL1 AKAP19 AKNA AKTIP ALDH16A1 ALDH3A2 ALDH5A1 ALDH9A1 ALG12 ALG13 ALG3 ALKBH5 ANAPC4 ANKH ANKRD13D ANKRD46 ANPEP AP1B1 AP2A2 APPBP2 AQP4 AQP9 ARHGAP12 ARHGDIA ARHGEF1 ARHGEF16 ARID3A ARPC1A ARPC1B ARPP19 ARSA ASB3 ASCC1 ASCC2 ASF1A ASNSD1 ATP13A1 ATP13A2 ATP2A3 ATP6AP1 ATPAF1 AZIN1 B3GALT6 B3GNT8 B4GALT1 BAIAP2L1 BBOX1 BBS10 BBS2 BCAS2 BCKDHB BCKDK BCL3 BCL9L BDH2 BDKRB1 BEND6 BET1L BGN BICRA BKGD BLOC1S3 BMI1 BMP1 BMPR1B BRD8 BTF3L4 C11orf24 C12orf76 C17orf100 C4orf33 C5orf24 CABLES2 CACNB4 CAMK2G CAMLG CARD10 CARM1 CASP2 CASQ1 CBR4 CC2D2A CCDC121 CCDC160 CCDC43 CCDC73 CCDC82 CCDC9 CCL13 CCM2 CD248 CD276 CDC14A CDC37 CDC42SE2 CDC73 CDK16 CDKL3 CDKN2AIP CDR2L CEMIP2 CENPQ CEP70 CFAP418 CFAP68 CFL2 CGGBP1 CHPF2 CHST12 CHST9 CILP2 CKAP4 CLN6 CLNS1A CLPTM1L CMKLR1 CMTM7 CNOT12 CNOT3 COIL COL18A1 COL1A1 COL1A2 COL3A1 COL5A1 COL6A1 COL6A2 COL6A3 COMMD2 COPS4 COQ10A CORO1B CORO2A COX11 COX19 CRBN CREB3L2 CRELD2 CRIPT CRISPLD2 CRYZL1 CSK CSNK1G2 CTDP1 CTDSPL2 CTSD CTSZ CUL5 CUX1 CWC15 CYB5R3 CYGB CYTH3 DARS1 DAZAP1 DBNL DBT DCAF8 DCLRE1A DCTN4 DCTN6 DCUN1D1 DLAT DMAC2L DNAH7 DNAJA2 DNAJB11 DNAJC18 DNAL1 DOCK6 DOHH DOK2 DOK3 DOK4 DPP9 DTNA DTWD1 DTWD2 DTX2 DUS1L DUSP7 EAPP ECM1 ECT2L EDNRB EFCAB7 EGLN2 EHBP1L1 EHD2 EHD4 EID1 EIF3B EIF3J EIF4G1 EIF4H ELF4 ELL EMILIN1 EMILIN2 ENG ENKUR ENTREP3 EPM2A EPN1 ERICH1 ETFRF1 FAM161A FAM167B FAM169A FAM181B FAM20A FAM20C FAM76A FAM8A1 FBLIM1 FBLN1 FBRS FBXL17 FBXL18 FBXL5 FBXO30 FBXO36 FBXW5 FEZ1 FFAR3 FGF2 FHL1 FHOD1 FKBP11 FKBP9 FLII FMN2 FMNL1 FMR1 FOSL2 FOXC2 FOXP4 FRMD4A FSCN1 FURIN G6PD GAA GABARAPL2 GAK GALNT2 GAN GANAB GANC GCC1 GDPD1 GDPD5 GGN GGT5 GIN1 GKAP1 GLMN GLO1 GLUD1 GLUD2 GMEB2 GMIP GMPPB GNPDA2 GOLM2 GPAA1 GPBAR1 GPBP1 GPM6A GRAMD1A GRAMD1C GRAMD2B GRK6 GRN H6PD HCFC2 HDAC10 HDAC7 HDLBP HEPACAM HEPN1 HGSNAT HIBCH HIC1 HK3 HLX HNMT HNRNPM HSD17B4 HSDL2 HSF1 HSPG2 HYOU1 ID4 IFIT5 IFT46 IGFBP4 IKBKG IKZF5 IL17D IL17RA IL27RA IL4R IMPA1 IMPDH1 INF2 INTS1 INTS15 IRAK1BP1 ITGA5 ITPR3 JAG2 JAK3 JOSD1 KAT2B KBTBD3 KCNK6 KCTD10 KCTD6 KIFC3 KLF15 KLF16 KPNA4 KPNA5 KRABD3 KRT18 LAMB1 LENG9 LIF LIFR LILRA6 LIMK1 LIX1 LMF2 LMNB2 LONP1 LOXL3 LRCH4 LRRC15 LRRC32 LRRC40 LRRC57 LSP1 LYPLA2 LYRM2 LYRM7 LZTFL1 LZTS1 MAD1L1 MAFK MAN2B1 MAP1LC3B MAP1S MAP2K3 MAP3K11 MAP3K3 MAP3K6 MAP4K3 MAPDA MAPK6 MARK2 MATR3 MBOAT2 MCOLN1 MED15 METRNL MFF MFSD8 MGAT1 MGAT4B MICALL1 MIER1 MIER2 MLF1 MLXIP MMP11 MMP14 MMP9 MMUT MOCS2 MOGS MORF4L1 MORN2 MRPS27 MRTFA MSTN MTHFD2L MTNAP1 MXI1 MXRA5 MYADM MYBPC1 MYEF2 MYH9 MYO1C MYO1G MYO6 NAE1 NAGA NAIF1 NANS NBEAL2 NBN NCK2 NCKAP5L NCLN NDFIP1 NDRG2 NF2 NIBAN2 NID2 NKAPD1 NMD3 NMUR1 NOC3L NOS3 NOTCH3 NPEPPS NPLOC4 NR2F6 NUDT12 NUP62 NXPH4 NXT2 NYNRIN OBSCN OCIAD1 OGFR OPA3 ORAI2 OSBP2 OSBPL11 OSBPL5 OSGEPL1 OTUD6B P4HA2 P4HA3 P4HB PABPC4 PACRG PACRGL PAIP1 PAPSS2 PARVB PAX6 PCOLCE PCSK7 PDAP1 PDGFRB PDIA4 PDLIM7 PEA15 PEX12 PFKL PGAP6 PHRF1 PHYHIPL PI16 PIK3CD PIM3 PIP5K1C PLAUR PLBD2 PLD3 PLEKHG5 PLK2 PLOD1 PLOD3 PLRG1 PLSCR3 PLXNA1 PLXNB2 PLXND1 PMEPA1 PMP2 PNPT1 POC1B POFUT3 POM121C POTEF POU2F2 PPARGC1B PPFIBP1 PPM1F PPM1K PPP2R5A PRDM5 PRKACA PRKACB PRKCSH PRKRA PRMT3 PRPF38A PRTFDC1 PSAT1 PSD2 PSME3IP1 PTCD1 PTCD3 PTGES PTGES3 PTGIR PTPN1 PTPN18 PURA PURG PUS1 PVR PWP2 PXDN PXN QRSL1 QSOX1 RAB11FIP5 RAB18 RAB23 RAB28 RAB39B RAB3D RAB43 RAB4A RABGGTA RAI1 RANBP3L RAP2B RAVER2 RBBP4 RBM15B RBMXL1 RCHY1 RCN3 RDX REEP4 RELT RFTN2 RFX1 RFX4 RHOT1 RIMBP3 RIPOR1 RLIG1 RNF13 RNF44 RNH1 RNPEPL1 ROBO2 RPP25 RPRD1A RRAGB RRP1 RRP1B RSBN1 RSL24D1 RTL3 RUFY2 RWDD2A S1PR4 SACK1G SAMD13 SBNO2 SCARF2 SCG3 SCHIP1 SCRN3 SCYL1 SDC1 SDF2L1 SEL1L3 SEMA3F SEMA4C SEMA6B SENP8 SERINC2 SGSM3 SH2B2 SH2B3 SH2D2A SH3BP1 SH3TC1 SH3YL1 SHKBP1 SIK1 SIPA1 SKP1 SLAMF8 SLC10A3 SLC12A9 SLC15A2 SLC16A13 SLC16A3 SLC16A9 SLC17A9 SLC19A1 SLC26A6 SLC27A4 SLC29A1 SLC35A1 SLC35A5 SLC35C1 SLC35E4 SLC36A1 SLC37A3 SLC38A10 SLC39A13 SLC39A7 SLC45A4 SLC4A3 SLC4A4 SLC5A6 SLC66A2 SLC6A6 SLC75A1 SLC9A1 SMTN SMURF1 SNAI1 SND1 SNRNP27 SNX31 SOCS3 SOX21 SPAG16 SPAST SPCS2 SPON2 SPOP SRF SRP9 ST3GAL1 STAG2 STAM2 STC1 STK10 STK35 STK38L STOX1 STX12 STXBP2 STXBP3 SULT1C4 SUN2 SUSD2 SYT11 TADA1 TADA2A TAF6 TAF7 TAF9B TBC1D15 TBC1D16 TBC1D2 TBC1D22A TBC1D25 TBXA2R TCEAL1 TCIRG1 TCOF1 TDRD7 TECPR1 TESK1 TFAM TGFB1 TGFBI TGM2 THAP9 THBD THBS1 THNSL1 THYN1 TIGD4 TIGD5 TIPE1 TLCD5 TLK1 TLNRD1 TLR9 TMED9 TMEM135 TMEM161B TMEM170A TMEM171 TMEM184B TMEM214 TMEM231 TMEM250 TMEM26 TMEM44 TMEM86B TMEM87A TMT1A TNFRSF10D TNFRSF1B TNFRSF6B TNNT1 TNS3 TOP1MT TOR1AIP1 TP53I11 TRABD TRAF2 TRAM2 TRAPPC14 TRDMT1 TREML2 TRIM11 TRIM23 TRIM69 TRIOBP TRPM4 TRPV2 TSLIG2 TSN TSPAN3 TSPAN4 TSPAN9 TTC1 TTC19 TTC33 TTLL12 TTYH3 TUBD1 TWF2 TXNDC5 UBA3 UBE3C UBLCP1 UBXN4 UGGT1 UNC50 UNC5B USP30 USP33 USP45 USP8 VARS1 VBP1 VDR VMA21 VPS45 VWA1 WDR4 WDR55 WDR81 WIZ YAF2 YWHAE ZBED11 ZBTB46 ZC3H12C ZC3H3 ZC3H7B ZDHHC15 ZDHHC18 ZDHHC5 ZFAND6 ZFP1 ZFP30 ZFR ZGPAT ZMYM6 ZNF136 ZNF181 ZNF282 ZNF335 ZNF408 ZNF467 ZNF529 ZNF569 ZNF579 ZNF582 ZNF618 ZNF707 ZNF746 ZRANB2 ZYX ZZZ3
Column: NIHMS1532281-supplement-14.xlsx-Fig_7a-Unnamed_8
Caption: 7, Supplementary Figs. 1, 2, 3, 4, 5, 6, 7 have been provided in **Supplementary Table 11**

Genes (476): AATF ABT1 ADAR ADARB2 AHCTF1 ALYREF ANP32E ANXA2 APEX1 ARPC1A ARPC1B ARPC2 ARPC3 ARPC4 ATM ATP5F1B ATP5IF1 ATRX AURKB BANF1 BAZ1B BCCIP BLM BMS1 BOP1 BRIX1 BUB3 BUD23 BYSL BZW2 C12orf43 C19orf53 C1orf35 CBX3 CBX5 CCDC59 CCDC86 CCNB1 CCT2 CCT4 CCT7 CDK1 CDK2 CDK7 CDK9 CEBPZ CENPB CHD3 CHD4 CHLSN CMSS1 COIL CPSF6 CPSF7 CSNK1A1 CSNK1D CSNK2A2 CTNNBL1 DDB1 DDX1 DDX10 DDX17 DDX18 DDX21 DDX23 DDX24 DDX27 DDX39B DDX3X DDX41 DDX47 DDX5 DDX50 DDX51 DDX52 DDX54 DDX56 DEK DHX15 DHX33 DHX37 DHX8 DHX9 DIMT1 DIS3 DKC1 DNAJA1 DNAJC8 DNMT1 DUSP11 DYNC1H1 EBNA1BP2 EDF1 EEF1A2 EEF1G EEF2 EFTUD2 EIF2A EIF2AK2 EIF2S1 EIF2S2 EIF2S3 EIF4A3 EIF5A2 EIF5B EIF6 ELAVL1 ELOA EMG1 ERCC2 ESF1 EWSR1 EXOSC1 EXOSC10 EXOSC2 EXOSC3 EXOSC4 EXOSC5 EXOSC7 EXOSC8 EXOSC9 FANCI FARSB FBL FCF1 FEN1 FRG1 FSAF1 FTSJ3 FUS GAPDH GAR1 GCN1 GNL2 GNL3L GOT2 GRWD1 GTF2B GTF2F1 GTF2F2 GTF2H2 GTF2I GTPBP4 H1-10 H1-2 H1-3 H1-4 H1-5 H2AC14 H2AC4 H2AC6 H2AC8 H2BC12 H2BC13 H2BC15 H2BC21 H2BC5 H3-4 HADH HDAC1 HDAC2 HEATR1 HMGA1 HMGN1 HNRNPA0 HNRNPA1 HNRNPA2B1 HNRNPAB HNRNPC HNRNPDL HNRNPF HNRNPH1 HNRNPH3 HNRNPL HNRNPLL HNRNPM HNRNPR HNRNPU HSD17B4 HSP90AB1 HSPA5 HSPA8 HSPA9 HSPD1 ILF3 IMP3 IMP4 INCENP ISG20L2 KDM2A KHDRBS1 KIF2C KIN KPNA2 KPNA3 KPNA4 LBHD1 LDHA LLPH LMNA LMNB1 LYAR MANF MCM2 MCM3 MCM4 MCM5 MCM6 MCM7 MDH2 MDN1 MED10 MED21 METAP1 MKI67 MLKL MORF4L1 MPHOSPH10 MPHOSPH6 MRE11 MROH8 MRPL12 MRRF MTREX MYH9 NAT10 NCAPD3 NCAPG2 NGDN NHP2 NIP7 NKRF NLE1 NMD3 NOB1 NOC2L NOC4L NOL12 NOL7 NOLC1 NONO NOP10 NOP16 NOP2 NOP53 NOP56 NOP58 NOP9 NPM1 NPM3 NSA2 NSMCE1 NSUN5 NUCLEOLIN NUDT16L1 NUDT21 NUMA1 NVL OLA1 PA2G4 PAK1IP1 PARN PARP1 PCBP1 PCNA PDCD11 PDCD6 PDLIM7 PDS5A PELO PES1 PHF6 PINX1 PLEC PLRG1 POLR1A POLR1C POLR1E POLR1G POLR2E POLR2H POP1 POP4 POP7 PPAN PPIB PPIF PPIH PPP1CC PQBP1 PRDX1 PRKDC PRPF19 PRPF3 PRPF4 PSMA7 PSMC3IP PTBP1 PUM3 PWP1 PWP2 RAE1 RBBP4 RBBP7 RBIS RBM19 RBM27 RBM28 RBM3 RBM34 RBM39 RBM4 RBM8A RBMX RBMXL1 RCC1 RCL1 RECQL RFC1 RFC2 RFC3 RFC4 RFC5 RING1 RIOX1 RNF40 RPF2 RPL10 RPL12 RPL13 RPL13A RPL14 RPL17 RPL18 RPL18A RPL21 RPL22 RPL26L1 RPL27A RPL28 RPL29 RPL3 RPL34 RPL35 RPL35A RPL36 RPL4 RPL5 RPL6 RPL7 RPL9 RPLP2 RPP14 RPP25 RPP30 RPP40 RPS10 RPS12 RPS17 RPS19 RPS19BP1 RPS2 RPS27 RPS5 RPS9 RPSA RRN3 RRP1 RRP15 RRP1B RRP8 RRP9 RRS1 RSL24D1 RTCB RTF2 RTRAF RUVBL1 RUVBL2 S100A13 S100A16 S100A4 SAP18 SARNP SBDS SDAD1 SENP3 SF3A3 SF3B2 SF3B6 SFPQ SHMT2 SLTM SLX9 SMARCA4 SMARCA5 SMC1A SMC2 SMC3 SMC4 SMNDC1 SNRNP200 SNRNP70 SNRPA SNRPA1 SNRPC SNU13 SNW1 SRP14 SRP19 SRP72 SRP9 SRSF1 SRSF2 SRSF5 SRSF6 SRSF7 SSB SSRP1 STEEP1 SUB1 SUPT16H SURF6 TAF15 TASP1 TCEA1 TCERG1 TCOF1 TMA16 TMA7 TOP1 TOP2A TOP2B TOPBP1 TPR TRIM28 TRMT112 TRMT6 TSPYL1 TUBB TUFM U2AF2 UBTF UPF3B URB1 URB2 USP36 UTP11 UTP18 UTP23 UTP3 UTP4 UTP6 VDAC1 VDAC2 VIM VRK1 WBP11 WDR12 WDR18 WDR3 WDR36 WDR43 WDR46 WDR89 WRN XPO1 XRCC1 XRCC5 XRCC6 XRN2 ZFC3H1 ZFR ZMAT2 ZNF207 ZNF622
Column: NIHMS1532281-supplement-14.xlsx-Fig_7a-Unnamed_16
Caption: 7, Supplementary Figs. 1, 2, 3, 4, 5, 6, 7 have been provided in **Supplementary Table 11**

Genes (29): APEX1 AURKB BYSL CDK1 CDK2 EEF1G EIF4A3 EXOSC7 FBL GAR1 H1-10 HNRNPA1 HNRNPAB HNRNPF PCNA PINX1 POLR1E POLR2H PTBP1 RBM4 RCC1 RFC4 SSRP1 TOP2A TRIM28 TSPYL1 TUBB WDR46 XRCC5
Column: NIHMS1532281-supplement-14.xlsx-Fig_7a-Unnamed_29
Caption: 7, Supplementary Figs. 1, 2, 3, 4, 5, 6, 7 have been provided in **Supplementary Table 11**

Genes (16): ADA ADSL ADSS1 ADSS2 AK2 AMPD1 AMPD2 AMPD3 APRT GMPR GMPR2 GMPS GUK1 HPRT1 IMPDH1 IMPDH2
Column: NIHMS1532281-supplement-14.xlsx-Sup_Fig_2a-Unnamed_38
Caption: 7, Supplementary Figs. 1, 2, 3, 4, 5, 6, 7 have been provided in **Supplementary Table 11**

Paper: PMC6686884
